Gene lists read by software from the paper's tables and supplementary files (Rummagene). Names were converted to human gene symbols, whatever the organism studied; row order is not kept.

Genes (57): ABCE1, ADAR, BST2, EGR1, GBP2, HFE, HLA-A, HLA-B, HLA-C, HLA-E, HLA-F, HLA-G, IFI27, IFI35, IFI6, IFIT1, IFIT2, IFIT3, IFITM1, IFITM2, IFITM3, IFNAR1, IFNAR2, IFNB1, IP6K2, IRF1, IRF2, IRF3, IRF4, IRF5, IRF6, IRF7, IRF8, IRF9, ISG15, ISG20, JAK1, MX1, MX2, OAS1, OAS2, OAS3, OASL, PSMB8, PTPN1, PTPN11, PTPN6, RNASEL, RSAD2, SAMHD1, SOCS1, SOCS3, STAT1, STAT2, TYK2, USP18, XAF1
Column: mmc2.xlsx-Table_S1-Table_S1_Reactome_interferon_alpha_beta_signaling_genes
Caption: TableS1

Genes (56): ABCE1, ADAR, BST2, EGR1, GBP2, HLA-A, HLA-B, HLA-C, HLA-E, HLA-F, HLA-G, IFI27, IFI35, IFI6, IFIT1, IFIT2, IFIT3, IFITM1, IFITM2, IFITM3, IFNAR1, IFNAR2, IFNB1, IP6K2, IRF1, IRF2, IRF3, IRF4, IRF5, IRF6, IRF7, IRF8, IRF9, ISG15, ISG20, JAK1, MX1, MX2, OAS1, OAS2, OAS3, OASL, PSMB8, PTPN1, PTPN11, PTPN6, RNASEL, RSAD2, SAMHD1, SOCS1, SOCS3, STAT1, STAT2, TYK2, USP18, XAF1
Column: mmc2.xlsx-Table_S1-Unnamed_2
Caption: TableS1

Genes (43): ADAR, BST2, EGR1, GBP2, HLA-B, HLA-C, HLA-E, HLA-F, HLA-G, IFI27, IFI35, IFI6, IFIT2, IFIT3, IFITM1, IFITM2, IFITM3, IFNAR2, IP6K2, IRF1, IRF2, IRF3, IRF4, IRF5, IRF6, IRF7, IRF8, ISG15, MX2, OAS1, OAS2, OAS3, OASL, PSMB8, PTPN6, RNASEL, RSAD2, SAMHD1, SOCS1, SOCS3, STAT1, TYK2, XAF1
Column: mmc10.xlsx-Table_S8-Table_S9_Gender_comparisons_of_basal_IFNα_β_pathway_genes_for_both_children_and_adults_at_baseline_and_following_COVID-19_infections
Caption: TableS9

Genes (399): ABLIM3, ABTB2, ACTN2, ADAR, AGBL2, AHNAK2, AIDA, AIM2, AKT3, ALYREF, ANKFY1, APOBEC3D, APOBEC3F, APOBEC3G, APOL1, APOL2, APOL3, APOL4, APOL6, AQP9, ARHGAP17, ARHGAP27, ARHGEF3, ARL9, ATAD1, ATF3, ATP10D, AZI2, B2M, B4GALT5, BAG1, BATF2, BATF3, BCL2L14, BCL3, BIRC3, BLVRA, BLZF1, BST2, BTC, BTN3A3, BUB1, C1S, C3AR1, C4orf33, CA13, CASP1, CASP10, CASP7, CCL19, CCL2, CCL4, CCL5, CCND3, CCR1, CD274, CD38, CD47, CD74, CDK17, CDK18, CDKN1A, CEACAM1, CEBPD, CFB, CGAS, CHMP5, CIMAP1B, CLDN23, CLEC2B, CMPK2, CMTR1, CNP, COMMD3, COXFA4L3, CPEB3, CPT1A, CSRNP1, CTSS, CX3CL1, CXCL10, CXCL11, CXCL16, CXCL9, CYP2J2, CYTH1, DCP1A, DDX60, DEPP1, DHX58, DLL1, DNAJC1, DTX3L, DUSP5, DYNLT1, EGF, EHD4, EIF2AK2, EIF3L, ELF1, ENPP1, EPAS1, EPSTI1, ERAP1, ERLIN1, ETV6, ETV7, EXOC3L1, EXT1, FAM111A, FAM241A, FBXO6, FLT1, FUT4, FYB1, FZD5, GAK, GALNT2, GALNT3, GBP1, GBP2, GBP3, GBP4, GBP5, GBP7, GCA, GCH1, GCNT1, GIMAP2, GJA4, GJD3, GK, GLRX, GMNN, GMPR, GNB4, GPATCH11, GRIP2, GSDMC, GTPBP1, GTPBP2, GUCY1A1, HAPLN3, HDX, HEG1, HELZ2, HERC5, HERC6, HES4, HK2, HLA-C, HLA-DOB, HLA-E, HLA-F, HLA-G, HPSE, HSH2D, ICAM1, IDO1, IFI16, IFI27, IFI30, IFI35, IFI44, IFI44L, IFI6, IFIH1, IFIT1, IFIT2, IFIT3, IFIT5, IFITM1, IFITM2, IFITM3, IFNGR1, IFNLR1, IL15, IL15RA, IL18BP, IL1RN, IL22RA1, IL4I1, IL6ST, IL7, IMPA2, IRF1, IRF2, IRF7, IRF9, ISG15, ISG20, JADE2, JUNB, KCNT2, KCTD14, KIAA0040, KLHDC7B, LAMP3, LAP3, LEPR, LGALS9, LGMN, LMO2, LRG1, LY6E, MAB21L2, MAFB, MAFF, MAP3K14, MASTL, MAX, MCL1, MCUB, MICB, MLKL, MOB3C, MORC3, MOV10, MT1F, MT1M, MTHFD2L, MX1, MX2, MYD88, MYOF, N4BP1, NAMPT, NAPA, NCOA3, NCOA7, NDC80, NEURL3, NFIL3, NMI, NOD2, NPAS2, NT5C3A, NUB1, NUP50, OAS1, OAS2, OAS3, OASL, ODC1, OGFR, OPTN, P2RY6, PABPC4, PARP10, PARP12, PARP9, PCGF5, PDGFRL, PHACTR4, PI4K2B, PIK3AP1, PIK3R3, PIM3, PLAAT2, PLAAT4, PLEKHA4, PLIN2, PLSCR1, PLSCR2, PMAIP1, PML, PMM2, PNPT1, PNRC1, PPM1K, PRKD2, PRRG4, PSMB8, PSMB9, PTMA, PUS1, PXK, RAB27A, RAD9A, RASGEF1B, RASGRP3, RBCK1, RBM43, RBMS1, RET, RETREG1, RFX5, RGL1, RHBDF2, RIGI, RIN2, RIPK2, RNASE4, RNF114, RNF19B, RNF213, RNF24, RPL22, RSAD2, RTP4, S100A8, SAMD9L, SAMHD1, SAT1, SCARB2, SCO2, SEC14L2, SECTM1, SERPINB9, SERPINE1, SERPING1, SERTAD1, SHFL, SLC15A3, SLC25A28, SLC25A30, SLC2A12, SLC38A1, SLFN12, SLITRK2, SNN, SOCS1, SOCS2, SP100, SP110, SPATS2L, SPSB1, SPTLC2, SQLE, STARD5, STAT1, STAT2, STAT3, STEAP4, STOML1, STX11, TAGAP, TAP1, TAP2, TAPBPL, TBX3, TCF7L2, TDRD7, TENT5A, TENT5C, TESK2, TGFB1, THEMIS2, THSD1, TIMP1, TLK2, TLR2, TLR3, TMEM106A, TMEM140, TMEM171, TMEM229B, TMEM51, TMEM62, TNFAIP3, TNFAIP6, TNFRSF10A, TNFSF10, TNFSF13B, TNK2, TRAFD1, TREX1, TRIM14, TRIM21, TRIM22, TRIM25, TRIM38, TRIM5, TRIM56, TRIM69, TSPAN33, TYMP, UBA7, UBE2L6, ULK4, UNC93B1, USP18, USP25, UXT, VAMP5, VEGFC, VMP1, WARS1, WASHC4, WHAMM, XAF1, YBX3, ZBP1, ZBTB42, ZC3HAV1, ZCCHC2, ZFPM2, ZMYND15, ZNF107
Column: mmc6.xlsx-Table_S5-Table_S5_Expression_of_524_interferon-stimulated_genes_ISGs_following_stimulation_with_synthetic_viral_mimic_in_children_nasal_epithelial_cells_compared_to_adults
Caption: TableS5

Genes (36): ADAR, BST2, HLA-A, HLA-B, HLA-C, HLA-E, HLA-F, HLA-G, IFI27, IFI35, IFI6, IFIT1, IFIT2, IFIT3, IFITM1, IFITM3, IRF1, IRF7, IRF8, IRF9, ISG15, ISG20, MX1, MX2, OAS1, OAS2, OAS3, OASL, PSMB8, RSAD2, SAMHD1, SOCS1, STAT1, STAT2, USP18, XAF1
Column: mmc7.xlsx-Table_S6-Table_S6_Expression_of_IFNα_β_pathway_genes_in_nasal_swabs_obtained_from_SARS-CoV-2_infected_children_and_adult
Caption: TableS6

Genes (392): ABLIM3, ABTB2, ADAMDEC1, ADM, AGBL2, AHNAK2, AIDA, AIM2, ALYREF, ANKFY1, ANKRD45, ANXA2R, APOBEC3D, APOBEC3F, APOBEC3G, APOL1, APOL2, APOL3, APOL4, AQP9, ARG2, ARHGAP17, ARHGAP27, ARHGEF7, ARL9, ATAD1, ATF3, B2M, B4GALT5, BAG1, BATF2, BATF3, BCL2L14, BCL3, BIRC3, BLVRA, BMAL1, BST2, BTC, BTN3A3, C3AR1, C4orf33, C5AR2, CASP1, CASP7, CCDC184, CCDC92, CCNA1, CCND3, CCR1, CD163, CD274, CD38, CD47, CD69, CD74, CD80, CD9, CDK17, CDK18, CDKN1A, CEACAM1, CEBPD, CES1, CFB, CHMP5, CIITA, CIMAP1B, CLDN23, CLEC2B, CMTR1, CNP, COMMD3, COXFA4L3, CPEB3, CPT1A, CRY1, CSRNP1, CTSS, CX3CL1, CXCL10, CXCL11, CXCL16, CXCL9, CYP2J2, CYTH1, DDIT4, DDX3X, DHX58, DLL1, DNAJC1, DUSP5, DYNLT1, EGR1, EIF3L, ELF1, ELOF1, EPAS1, EPSTI1, ERAP1, ERLIN1, ETV7, EXOC3L1, EXT1, FAM107A, FAM111A, FBXO6, FCGR1A, FFAR2, FKBP5, FLT1, FPR2, FUT4, GAK, GALNT2, GALNT3, GBP1, GBP2, GBP3, GBP4, GBP5, GBP7, GCA, GCH1, GEM, GJA4, GLRX, GMNN, GMPR, GNB4, GPATCH11, GSDMC, GTPBP1, GTPBP2, GZMB, HAPLN3, HAVCR2, HEG1, HELZ2, HERC6, HES4, HESX1, HFE, HK2, HLA-B, HLA-C, HLA-DOB, HLA-E, HLA-F, HLA-G, HOOK2, HSH2D, HSPA6, ICAM1, IDO1, IFI16, IFI27, IFI30, IFI35, IFI44, IFI44L, IFI6, IFIT1B, IFIT2, IFIT3, IFITM1, IFITM2, IFITM3, IFNAR1, IFNAR2, IFNGR1, IFNLR1, IGFBP2, IL15, IL15RA, IL17RB, IL18BP, IL1R1, IL1RN, IL4I1, IL7, IMPA2, IP6K2, IRF1, IRF2, IRF3, IRF4, IRF5, IRF6, IRF7, IRF9, ISG15, ISG20, JADE2, JUNB, KCTD14, KIF2A, KIF5C, KLHDC7B, LAMP3, LAP3, LGALS3, LGALS9, LGMN, LIPA, LMO2, LRG1, LY6E, MAFB, MAFF, MAP3K14, MAX, MCL1, MCOLN1, MICB, MKX, MLKL, MOB3C, MOV10, MS4A4A, MSR1, MT1F, MT1M, MTHFD2L, MVB12B, MX1, MX2, MYD88, NAMPT, NAPA, NAPSA, NCF1, NCOA7, NDC80, NFIL3, NMI, NOS2, NPAS2, NUP50, OAS1, OAS2, OAS3, OASL, ODC1, OGFR, OPTN, P2RX7, P2RY6, PABPC4, PARP10, PARP12, PARP9, PAX5, PCGF5, PDGFRL, PDPK1, PFKFB3, PHACTR4, PI4K2B, PIK3AP1, PIK3R3, PIM3, PLEKHA4, PLIN2, PLSCR1, PLSCR2, PMAIP1, PML, PMM2, PMP22, PNRC1, PRKD2, PRRG4, PSMB8, PSMB9, PTMA, PTPN6, PUS1, PXK, RAB20, RAB27A, RAD9A, RASSF4, RBCK1, RBM25, RBM43, RETREG1, RFX5, RGL1, RGS1, RHBDF2, RIPK2, RNASE4, RNF114, RNF19B, RNF24, RORB, RPL22, RTCB, RUFY4, S100A8, SAA1, SAMD4A, SAMD9L, SAMHD1, SAT1, SCARB2, SCO2, SEC14L3, SECTM1, SERPINE1, SERPING1, SERTAD1, SIGLEC1, SIRPA, SLAMF8, SLC15A3, SLC25A28, SLC25A30, SLC26A4, SLC6A9, SLFN11, SLFN12, SLFN12L, SLFN13, SMAD3, SNN, SOCS1, SOCS2, SOCS3, SP110, SPATS2L, SPSB1, SPTLC2, SSBP3, STAP1, STARD5, STAT2, STOML1, SUN2, TAGAP, TAP1, TAP2, TAPBPL, TBX3, TCF7L2, TESK2, TFEC, TGFB1, THBD, THEMIS2, THSD1, TIMP1, TLDC2, TLR2, TLR7, TMEM106A, TMEM140, TMEM171, TMEM229B, TMEM268, TMEM51, TMEM62, TNFAIP3, TNFAIP6, TNFSF13B, TNK2, TRAFD1, TREX1, TRIM14, TRIM22, TRIM25, TRIM56, TRIM69, TYK2, TYMP, UBA7, UBE2L6, UNC93B1, USP18, UXT, VAMP5, VCPIP1, VEGFC, VMP1, WHAMM, XAF1, YBX3, ZBP1, ZBTB42, ZCCHC2, ZMYND15
Column: mmc4.xlsx-Table_S3-Table_S3_Baseline_expression_of_IFNα_β_pathway_genes_and_ISGs_in_children_airway_tissue_compared_to_adults
Caption: TableS3

Genes (50): ABCE1, ADAR, BST2, EGR1, GBP2, HLA-A, HLA-B, HLA-C, HLA-E, HLA-F, HLA-G, IFI27, IFI35, IFI6, IFIT1, IFIT2, IFIT3, IFITM1, IFITM2, IFITM3, IFNAR1, IFNAR2, IFNB1, IP6K2, IRF1, IRF2, IRF3, IRF6, IRF7, IRF9, ISG15, ISG20, JAK1, MX1, MX2, OAS1, OAS2, OAS3, OASL, PSMB8, PTPN11, RSAD2, SAMHD1, SOCS1, SOCS3, STAT1, STAT2, TYK2, USP18, XAF1
Column: mmc5.xlsx-Table_S4-Table_S4_Expression_of_IFNα_β_pathway_genes_following_stimulation_with_synthetic_viral_mimic_in_children_nasal_epithelial_cells_compared_to_adults
Caption: TableS4

Genes (35): ADAR, BST2, GBP2, HLA-A, HLA-E, IFI35, IFI6, IFIT1, IFIT2, IFIT3, IFITM1, IFITM2, IFITM3, IRF1, IRF2, IRF5, IRF7, IRF8, IRF9, ISG15, ISG20, MX1, MX2, OAS1, OAS2, OAS3, OASL, PTPN6, RSAD2, SOCS1, SOCS3, STAT1, STAT2, USP18, XAF1
Column: mmc9.xlsx-Table_S8-Table_S8_Expression_of_IFNα_β_pathway_genes_in_nasal_swabs_obtained_from_RSV_infected_children_and_adult
Caption: TableS8

Genes (515): ABCA9, ABLIM3, ABTB2, ACTN2, ADAMDEC1, ADAR, ADM, AGBL2, AHNAK2, AIDA, AIM2, AKT3, ALDH1A1, ALYREF, AMPH, ANGPTL1, ANKFY1, ANKRD22, ANKRD45, ANXA2R, APOBEC3D, APOBEC3F, APOBEC3G, APOL1, APOL2, APOL3, APOL4, APOL6, AQP9, ARG2, ARHGAP17, ARHGAP27, ARHGEF3, ARL9, ASPHD2, ATAD1, ATF3, ATP10D, AZI2, B2M, B3GALNT1, B4GALT5, BAG1, BATF2, BATF3, BCL2L14, BCL3, BIRC3, BLVRA, BLZF1, BMAL1, BRIP1, BST2, BTC, BTN3A3, BUB1, C1S, C3AR1, C4orf33, C5AR2, CA13, CALHM6, CASP1, CASP10, CASP7, CCDC184, CCDC92, CCL19, CCL2, CCL4, CCL5, CCL7, CCL8, CCNA1, CCND3, CCR1, CD163, CD274, CD38, CD47, CD69, CD74, CD80, CD9, CDK17, CDK18, CDKN1A, CEACAM1, CEBPD, CES1, CFB, CGAS, CHMP5, CIITA, CIMAP1B, CLCN5, CLDN23, CLEC2B, CLEC4A, CLEC4D, CMPK2, CMTR1, CNP, COMMD3, COXFA4L3, CPEB3, CPT1A, CREB3L3, CRP, CRY1, CSRNP1, CTCFL, CTSS, CX3CL1, CXCL10, CXCL11, CXCL16, CXCL9, CYP1B1, CYP2J2, CYTH1, DCP1A, DDIT4, DDX3X, DDX60, DEFB1, DEPP1, DHX58, DLL1, DNAJC1, DTX3L, DUSP5, DYNLT1, EGF, EHD4, EIF2AK2, EIF3L, ELF1, ENPP1, EPAS1, EPSTI1, ERAP1, ERLIN1, ETV6, ETV7, EXOC3L1, EXT1, FAM107A, FAM111A, FAM241A, FBXO6, FCGR1A, FFAR2, FKBP5, FLT1, FNDC3B, FNDC4, FPR2, FUT4, FYB1, FZD5, G6PC1, GAK, GALNT2, GALNT3, GBP1, GBP2, GBP3, GBP4, GBP5, GBP7, GCA, GCH1, GCNT1, GEM, GIMAP2, GJA4, GJD3, GK, GLRX, GLYATL1, GMPR, GNB4, GPATCH11, GPX2, GRIP2, GSDMC, GTPBP1, GTPBP2, GUCY1A1, GZMB, HAPLN3, HAVCR2, HDX, HEG1, HELZ2, HERC5, HERC6, HES4, HESX1, HK2, HLA-C, HLA-DOB, HLA-E, HLA-F, HLA-G, HOXD3, HPSE, HSH2D, HSPA6, ICAM1, IDO1, IFI16, IFI27, IFI30, IFI35, IFI44, IFI44L, IFI6, IFIH1, IFIT1, IFIT1B, IFIT2, IFIT3, IFIT5, IFITM1, IFITM2, IFITM3, IFNGR1, IFNLR1, IGFBP2, IL15, IL15RA, IL17RB, IL18BP, IL1R1, IL1RN, IL22RA1, IL4I1, IL6ST, IL7, IMPA2, IRF1, IRF2, IRF4, IRF7, IRF9, ISG15, ISG20, JADE2, JUNB, KCNT2, KCTD14, KIAA0040, KIF5C, KLHDC7B, LAMP3, LAP3, LEPR, LGALS3, LGALS9, LGMN, LIPA, LMO2, LRG1, LRRTM2, LY6E, MAB21L2, MAFB, MAFF, MAP3K14, MAP3K5, MASTL, MAX, MCL1, MCUB, MICB, MKX, MLKL, MOB3C, MORC3, MOV10, MS4A4A, MSR1, MT1A, MT1F, MT1H, MT1M, MTHFD2L, MVB12B, MX1, MX2, MYD88, MYOF, N4BP1, NAMPT, NAPA, NCF1, NCOA3, NCOA7, NDC80, NEURL3, NFIL3, NMI, NOD2, NOS2, NPAS2, NRN1, NT5C3A, NUB1, NUP50, OAS1, OAS2, OAS3, OASL, ODC1, OGFR, OPTN, P2RX7, P2RY6, PABPC4, PADI2, PAK3, PARP10, PARP12, PARP9, PAX5, PCDH17, PCGF5, PDGFRL, PDK1, PFKFB3, PHACTR4, PI4K2B, PIK3AP1, PIK3R3, PIM3, PLAAT2, PLAAT4, PLEKHA4, PLIN2, PLSCR1, PLSCR2, PMAIP1, PML, PMM2, PNPT1, PNRC1, PPM1K, PRAME, PRKD2, PRRG4, PSMB8, PSMB9, PSORS1C1, PTMA, PUS1, PXK, RAB20, RAB27A, RAD9A, RASGEF1B, RASGRP3, RASSF4, RBCK1, RBM25, RBM43, RBMS1, RET, RETREG1, RFX5, RGS1, RHBDF2, RIGI, RIPK2, RNASE4, RNF114, RNF19B, RNF213, RNF24, RORB, RPL22, RSAD2, RTCB, RTP4, RUFY4, RXFP1, S100A8, SAA1, SAMD4A, SAMD9L, SAMHD1, SAT1, SCARB2, SCO2, SECTM1, SERPINB9, SERPINE1, SERPING1, SERTAD1, SHFL, SHOX2, SIGLEC1, SIRPA, SLAMF8, SLC15A3, SLC16A1, SLC1A1, SLC25A28, SLC25A30, SLC26A4, SLC2A12, SLC6A9, SLCO5A1, SLFN11, SLFN12, SLFN12L, SLFN13, SLITRK2, SMAD3, SNN, SOCS1, SOCS2, SP100, SP110, SPATS2L, SPSB1, SPTLC2, SQLE, SSBP3, SSTR2, STAP1, STARD5, STAT1, STAT2, STAT3, STEAP4, STOML1, STX11, SUN2, TAGAP, TAP1, TAP2, TAPBPL, TBX3, TCF7L2, TDRD7, TENT5A, TENT5C, TESK2, TEX29, TFEC, TGFB1, THBD, THEMIS2, THSD1, TIMP1, TLDC2, TLK2, TLR2, TLR3, TLR7, TMEM106A, TMEM140, TMEM171, TMEM229B, TMEM255A, TMEM268, TMEM51, TMEM62, TNFAIP3, TNFAIP6, TNFRSF10A, TNFSF10, TNFSF13B, TNK2, TRAFD1, TREX1, TRIM14, TRIM21, TRIM22, TRIM25, TRIM34, TRIM38, TRIM5, TRIM56, TRIM69, TSPAN33, TXNIP, TYMP, UBA7, UBE2L6, ULK4, UNC93B1, UPP2, USP18, USP25, VAMP5, VCPIP1, VEGFC, VMP1, WARS1, WASHC4, WHAMM, XAF1, YBX3, ZBP1, ZBTB21, ZBTB42, ZC3HAV1, ZCCHC2, ZFPM2, ZMYND15, ZNF107, ZNF385B
Column: mmc3.xlsx-Table_S2-Table_S2_List_of_524_human_interferon-stimulated_genes_ISGs; mmc3.xlsx-Table_S2-Unnamed_2
Caption: TableS2

Genes (205): ADAMDEC1, ADAR, APOBEC3F, APOBEC3G, APOL1, APOL2, APOL3, APOL6, ARHGAP27, B2M, BATF2, BATF3, BCL2L14, BLZF1, BST2, BTN3A3, BUB1, C4orf33, CALHM6, CASP1, CCL2, CCL5, CD274, CD38, CD74, CD80, CFB, CHMP5, CIITA, CMPK2, CMTR1, CNP, CX3CL1, CXCL10, CXCL11, CXCL9, CYTH1, DDX60, DEFB1, DHX58, DTX3L, DYNLT1, EHD4, EIF2AK2, EPSTI1, ETV7, FBXO6, GBP1, GBP3, GBP4, GBP5, GLRX, GSDMC, GTPBP2, GZMB, HAPLN3, HDX, HELZ2, HERC5, HERC6, HES4, HESX1, HLA-C, HLA-DOB, HLA-E, HLA-F, HLA-G, HOOK2, HSH2D, IDO1, IFI16, IFI27, IFI35, IFI44, IFI44L, IFI6, IFIH1, IFIT1, IFIT2, IFIT3, IFIT5, IFITM1, IFITM3, IFNLR1, IL15RA, IL18BP, IL4I1, IL7, IRF1, IRF7, IRF9, ISG15, ISG20, JADE2, KLHDC7B, LAMP3, LAP3, LGALS9, LGMN, LIPA, LY6E, MLKL, MOV10, MS4A4A, MSR1, MT1M, MX1, MX2, NAPSA, NCOA7, NMI, NOS2, NT5C3A, NUB1, OAS1, OAS2, OAS3, OASL, OPTN, P2RY6, PARP10, PARP12, PARP9, PAX5, PCDH17, PCGF5, PI4K2B, PLAAT2, PLAAT4, PLSCR1, PML, PNPT1, PPM1K, PRKD2, PSMB8, PSMB9, RASGRP3, RASSF4, RBCK1, RBM43, RFX5, RGS1, RHBDF2, RIGI, RIN2, RNF114, RNF19B, RNF213, RORB, RSAD2, RTCB, RTP4, RUFY4, SAA1, SAMD4A, SAMD9L, SAMHD1, SCO2, SECTM1, SERPING1, SHFL, SIGLEC1, SLAMF8, SLC16A1, SLC25A28, SLFN11, SOCS1, SP100, SP110, SPATS2L, STAP1, STAT1, STAT2, STOML1, TAP1, TAP2, TDRD7, TENT5A, TFEC, TLR3, TLR7, TMEM106A, TMEM268, TNFSF10, TNFSF13B, TNK2, TRAFD1, TREX1, TRIM14, TRIM21, TRIM22, TRIM34, TRIM38, TRIM5, TYMP, UBA7, UBE2L6, UNC93B1, USP18, VAMP5, WARS1, XAF1, ZBP1, ZC3HAV1, ZCCHC2
Column: mmc8.xlsx-Table_S7-Table_S7_Expression_of_524_interferon-stimulated_genes_ISGs_in_nasal_swabs_obtained_from_SARS-CoV-2_infected_children_and_adult
Caption: TableS7

Paper: PMC9673075
